Source: Rummagene, which extracts columns of genes from supplementary tables. Genes are given as human symbols even where the study used another organism, and not in the table's order.

Genes (240): ACER1, ACLY, ACTA2, ADSS1, ADSS2, AGMO, AGR2, AGR3, AHCY, ALCAM, ALDOC, ANKH, ANXA1, ANXA11, ANXA4, AP1S3, APOE, ARCN1, ARF1, ARF5, ARL6IP5, ARR3, ARRDC1, ATL3, ATP1B3, ATP2A2, BNIP3, BOK, CA2, CALM3, CANT1, CAPN2, CASP1, CCN2, CD82, CD9, CDC50B, CH25H, CHMP1B, CITED4, CKAP4, CLDN4, CLTA, CLU, CMPK1, CNPY1, COCH, COL17A1, COL4A5, COL9A2, COPG2, CPSF2, CPTP, CPXM1, CRLF1, CRTAC1, CST1, CTNNB1, CXCL14, CYP26A1, CYP3A4, CYRIA, CYRIB, DAPL1, DBNL, DCN, DHRS11, DHRS13, DMRTA2, DNAJB11, DVL2, EFTUD2, EIF4A1, EIF5A2, ELOVL1, ELOVL6, ENTPD2, EPCAM, EPHA4, ETV4, EZR, F11R, FABP7, FBXO2, FGD3, FMOD, FOXC1, FOXQ1, FRZB, GALNT7, GAR1, GAS1, GATD3, GDPD3, GJC1, GJC2, GM2A, GMDS, GNAT2, GOLT1B, GPC1, GRINA, GSTO2, GUK1, GYG1, HLA-B, HMX1, HNRNPAB, HSPA4, IDH1, IGF2, ILF3, ING4, IRF6, JUP, KCNIP3, KERA, KIF5B, KLC1, KLF4, KRT17, KRT18, KRT3, LAMB4, LASP1, LIMA1, LMBRD2, LPCAT3, MAB21L1, MAL, MICU2, MIEN1, MMP13, MNMIP1, MPZL3, MSX1, MX1, MX2, MYL6, MYO6, NCALD, NCLN, NDRG4, NHERF1, NQO1, NTN1, NUDT9, OAZ1, OCLN, OLFML3, OPN1LW, OSBPL2, OSBPL3, OTX1, PADI2, PAX6, PDGFRL, PDLIM3, PDYN, PER2, PHGDH, PITX2, PKM, PLEKHG4, PLPP2, PNP, POLR2F, POU3F4, PPP2R5E, PRPH2, PRSS36, PSAT1, PSMC1, PTGDS, PTGS2, PTP4A2, RAB11A, RAB13, RAB25, RAB2A, RAB34, RAB5A, RASSF7, RBM3, RBP1, RCC2, RDH11, REEP3, RHOV, RNF183, RNPS1, ROCK2, RPE65, RRBP1, SCAMP2, SCEL, SCIN, SERPINB1, SESN3, SH3YL1, SIX3, SLC25A3, SLMAP, SNX7, SOX15, SOX3, SP1, SPARC, SPON1, SRSF3, SSX2IP, STYX, TAX1BP3, TFAP2A, TGFBI, THOC5, TJP2, TMED4, TMEM165, TMEM59, TMEM59L, TMEM87A, TNIK, TNK1, TNN, TPM1, TRPC4AP, TUBA1C, TUSC3, UBB, VPS26B, VPS4B, VWA2, WLS, WNT4, YAP1, YBX1, YPEL3, YWHAQ, ZBTB7B
Column: pone.0117645.s001.xlsx-human-group_A
Caption: 2886 (32.9%) genes were differentially expressed (p<0.0007, adjusted p-value for multiple comparisons) (Fig. 1A; **S1 Table**)  A list of differentially expressed genes between the cornea and the skin.This table summarizes the genes identified to be differentially expressed between the cornea and the skin of adult zebrafish (adjusted p-value <0.001). Genes were sorted into six groups (groups A, B, C, E, F, G, as indicated in the scheme inside) after two rounds of microarray experiments (each with three biological repeats), comparing the cornea against the dermis and epidermis, respectively. The group A corresponds to the “cornea” genes described in the manuscript (260 genes).(XLSX)  Click here for additional data file

Genes (225): ACAD8, ACHE, ACKR3, ACTN3, ADO, ADSL, ADSS1, ALDH7A1, ANGPT2, ANK1, ANKRD9, ANOS1, ARL4A, ARRDC2, ASB16, ATP1A2, ATP2A2, ATP5F1C, ATP5F1D, ATP5PB, ATPAF2, AUP1, BAG3, BIN1, BIRC5, BTG4, CACNA1S, CACNG1, CAPRIN2, CASQ2, CAT, CAV3, CAVIN4, CCNA1, CCNB1, CCNB2, CD74, CHCHD10, CHRNA1, CHRNE, CKB, CLEC14A, CNOT6L, COQ3, COX5A, COX7A2L, CPEB1, CPT1B, CPT2, CRABP1, CRHBP, CRIP2, CXCL12, CYC1, CYGB, CYP1A1, CYP26B1, DAB2, DBT, DCAF6, DERL3, DLST, DMAC2L, DPP4, ECHS1, EEF2K, EGR2, ELF2, ELL, ELMO1, ENO2, ETFB, FABP3, FGGY, FLI1, FN1, FST, GALK2, GATM, GLRX5, GMNN, GNG2, GOT2, GPI, GPM6A, GRN, GYG1, GYS1, HBA1, HES1, HGD, HHATL, HOMER1, HOXB8, HOXD3, HSD17B10, HSPB7, INKA1, IRX5, ITM2C, KCNH2, KLHL21, KLHL31, LAMC1, LBR, LCK, LCP1, LDB3, LGALS2, LRRC20, LYZ, MAFB, MAP3K20, MCCC2, ME3, MECP2, MEF2C, MEOX1, METRNL, MIGA1, MPZ, MRPL19, MRPL45, MRPL48, MRPS23, MRPS33, MYC, MYF6, MYOD1, MYOZ2, NASP, NDUFA8, NDUFB5, NDUFB8, NDUFS2, NDUFS3, NR2F1, NT5C2, OCIAD1, OGDH, OXCT1, PABPC4, PARK7, PCCB, PDHA1, PDHB, PDLIM7, PFKFB1, PFKM, PHC2, PHYH, PIK3IP1, PLK1, PLP1, PRDX2, PRDX3, PRG4, PTGR1, PTP4A3, PTTG1IP, PVALB, PYGM, QDPR, RAB3C, RBP1, RBP4, RBPMS2, RDH10, REM1, RGS4, ROBO2, RUVBL1, RXRG, SEMA3D, SERPINE1, SIX1, SLC16A9, SLC1A3, SLC25A26, SLC26A5, SLC27A1, SLC38A4, SLC39A13, SLC7A9, SMYD1, SNAI1, SOD2, SOX10, ST3GAL3, ST8SIA6, STAU2, STK38L, SUCLG1, SULF1, SVIL, TACC3, TAF5, TBX15, TCEA3, TCF7L1, TENT5C, THBS3, TMEM177, TMEM38A, TMPRSS4, TNFSF10, TNNI2, TPM3, TRAP1, TSPAN7, TTN, UQCRB, UQCRC2, UQCRFS1, UROS, VLDLR, VPS26A, XIRP2, XPNPEP3, XPO4, YPEL5, ZAR1, ZBTB16, ZDHHC5, ZFAND5
Column: pone.0117645.s001.xlsx-human-group_E

Genes (364): ABCA1, ABHD2, ACIN1, ACOT13, ACP5, AGR2, AKIRIN2, AKTIP, ANKAR, AR, ARAF, ARHGAP29, ARL8B, ARNT2, ATF3, ATXN2L, BACC1, BAMBI, BBC3, BECN1, BIRC5, BMP1, BMPR1B, BTBD10, BTF3, C11orf58, C14orf119, C1D, CALHM2, CALHM5, CALM2, CANT1, CAPN3, CAPRIN1, CAVIN1, CCNA2, CCNC, CCT8, CDC34, CDC42, CEBPA, CHAD, CHMP1A, CHSY1, CHTOP, CHUK, CLDN3, CLDN8, CLIC2, CLK4, CMSS1, CNDP2, COA5, COL10A1, COMMD3, COPB2, COX17, CRY1, CSNK1A1, CSNK1E, CTHRC1, CYB5R2, CYB5R4, CYBA, CYP17A1, CYP51A1, DBX2, DCTN5, DDX23, DDX42, DEPTOR, DHCR7, DIPK1C, DLX2, DLX6, DNAJA2, DUSP1, EBAG9, EBPL, EHF, EIF4ENIF1, ELOVL7, EMC3, EMSY, EPS8L3, ERCC1, ESR2, ETNK1, EWSR1, EXOC6, EXOSC4, EXOSC8, FABP7, FADS2, FAH, FAM32A, FAM3C, FANCD2, FBP1, FBXL4, FKBP11, FOXA1, FOXA3, FOXB1, FOXD1, FOXD2, FUS, FZR1, GAB1, GABPA, GCDH, GCLC, GCNT4, GINS2, GINS3, GJB6, GKAP1, GLCCI1, GLUD1, GNA14, GNG12, GNG13, GNG5, GNMT, GORAB, GPR137B, GPX1, GRAP2, GRIA3, GTF2H2, H1-10, H3-3A, HAGH, HCFC1, HEATR5A, HECTD1, HERPUD2, HEY1, HEY2, HINT2, HMBS, HMGCR, HMGN3, HMX3, HNF1B, HOMEZ, HOXA3, HOXA4, HOXA9, HOXB7, HOXC10, HOXC11, HOXC6, HOXC9, HRAS, HSD3B7, HSF1, HSF2, HSPE1, HTATIP2, IFI30, IGSF21, INHBB, IRF5, IRX2, IRX4, ITPK1, JUNB, KIAA1143, KLF3, KLF6, KLHL20, LAMTOR3, LMO4, LRRC42, LSM6, LTK, MAF1, MAGT1, MAP1LC3A, MAX, MCAM, MCM3, MED10, MED19, MEIG1, MEMO1, MID1IP1, MIOS, MITD1, MKNK2, MMADHC, MOB3A, MOGAT2, MOSPD1, MPDU1, MRPL24, MRPS18A, MRPS18C, MTDH, MTFR1, MYMK, NAA35, NDC1, NECAB1, NELFCD, NFU1, NKAPL, NKIRAS2, NME2, NOC4L, NOSIP, NSG2, NUBP1, NUP50, OCM, OTUD7B, P2RX1, PACC1, PACRG, PAK2, PAQR3, PAX7, PAX9, PAXX, PBK, PCGF1, PCK2, PDE6D, PDLIM5, PFDN2, PFDN6, PHF5A, PLEK, PLEKHF1, PLP2, PLRG1, POFUT1, POLR1H, POLR2G, POLR3K, POP5, PPIA, PPP1R3B, PPP2R1A, PRCP, PRDM1, PRMT3, PRPF38A, PRR15L, PSENEN, PSMA5, PSMG3, PTK2B, PTMA, PTPA, PYCARD, RAMP2, RASL11B, RBM4, RETSAT, RFXANK, RHOG, RNASEK, RNF146, RNF181, ROGDI, RP2, RPA3, RPL23, RPL27, RPL30, RPL35, RPL37, RPL38, RPS11, RPS15A, RPS26, RPS29, RRM2, RTN4IP1, RUNX3, S100Z, SC5D, SCFD2, SEC23A, SENP3, SF3B5, SF3B6, SFR1, SIAE, SLC14A2, SLC16A3, SLC25A36, SLC26A1, SLC2A12, SLC35B1, SLC4A1, SLC51A, SMAP1, SMARCA4, SMIM15, SNCB, SNRPE, SOD1, SOX11, SP8, SPCS1, SPCS3, SPINT1, SRP9, SSR4, ST13, STAP2, STAT3, STK3, SUCLG2, SUPT5H, SVOPL, SYF2, TAF8, TAT, TFAP2E, TFE3, THNSL2, THOC7, THY1, TIAL1, TIMM29, TIPE3, TLK2, TM7SF2, TMEM14C, TMPO, TOB1, TRA2B, TRAM1, TRIB3, TSC22D2, TTK, U2AF1, UBA52, UBLCP1, UNC119, UNK, UPP2, VCAN, VEGFA, VEGFC, VRK3, WBP1L, WDR24, WIPI2, WTAP, WWP1, XAB2, YPEL1, ZC2HC1A, ZCRB1, ZHX2, ZNF277, ZNF395, ZNF503, ZNF593
Column: pone.0117645.s001.xlsx-human-group_G

Genes (122): ACAT2, ADIPOR1, ALG2, ANXA3, AP1M2, APH1B, ARHGEF18, ARPP19, ASS1, BAIAP2L1, BLMH, BRD2, C1GALT1, C7orf25, CAPN2, CASP8, CBX3, CEBPB, CERS5, CHMP4B, CIZ1, CNMD, CNN2, COPA, CRABP2, CRISPLD1, DAZAP2, DDX39A, DEGS2, DERL3, DLX3, DUSP5, EFNA1, ELF3, ELL, ERGIC3, EVL, FAAH2, FBXO45, FDPS, FGFR2, FKBP8, FUCA1, GALE, GIPC2, GLUL, HIF1A, HSD17B12, IL17RD, ILF2, JOSD2, KCND3, KEAP1, KLF2, LIPG, LRATD1, MCM5, MMP9, MTMR6, MYB, NBL1, NIPA2, NIPAL3, NUP133, OCLN, OTX2, PDCD10, PDCD4, PDE6G, PERP, PGM2, PITPNA, PLPP5, POLD1, PRKCI, PRXL2B, PTBP1, PUM1, PYCR1, RAB11A, RAB1A, RABAC1, RBBP4, RBM38, RER1, RTN3, RUVBL2, SDF2L1, SEC23B, SIAH1, SIGMAR1, SLC30A5, SLC30A7, SLC35E1, SMARCA5, SMIM14, SOX2, SPAST, STXBP2, TBCB, TM9SF3, TMED2, TMEM33, TMUB1, TOM1, TP53, TPM1, TPRG1, TUBB4B, TWSG1, UAP1, UBE2L3, UCHL5, VAMP8, VMP1, WASL, WDR1, YIPF1, YIPF3, YWHAQ, ZMYND19, ZNF207
Column: pone.0117645.s001.xlsx-human-group_C

Genes (599): AARS1, AATF, ABAT, ABCF1, ABHD4, ABRAXAS1, ACIN1, ACTA1, ACTB, ACTN1, ADAM10, ADIPOR2, AGA, AHCTF1, AIP, AK3, AKTIP, ALDH18A1, ALDH1A2, ALDH2, ALKBH7, ALPI, AMPD3, ANKRD10, ANKRD54, ANP32A, ANP32E, ANXA2, ANXA3, ANXA5, AP1G1, AP2M1, APAF1, APEX1, APP, ARGLU1, ARHGDIG, ARL4C, ARPC2, ARPC5, ATG5, ATIC, ATOH8, ATP1A1, ATP1A3, ATP2B4, ATP6AP1, ATP6V0D1, AXIN1, B3GALNT2, B3GALT2, BAD, BAG6, BCL2L13, BECN1, BET1, BIN2, BNIP3L, BRD3, BTF3, BTG1, C11orf58, C1orf21, CALCOCO1, CALM1, CALU, CAPN9, CAPNS1, CAPRIN1, CARS1, CCDC47, CCND1, CCNG1, CCT5, CCT6A, CCT7, CCT8, CD2BP2, CD81, CDC14B, CDC42, CDC42SE1, CDH2, CDK7, CEBPG, CHAC1, CHERP, CHM, CHMP1A, CHMP7, CHST11, CHUK, CIAPIN1, CIRBP, CISH, CLIC1, CLINT1, CLPP, CLSTN1, CMTR1, CNDP2, CNN3, COPB1, COPS2, COPZ2, CRABP1, CRIM1, CRTAP, CRY2, CSNK1G2, CSNK2B, CST3, CTNNA1, CTPS1, CTSL, CTSS, CUL1, CYB5A, CYB5B, CYB5R1, CYBA, CYFIP1, CYP51A1, DCAF11, DCP2, DCTN2, DCTN3, DCUN1D2, DDAH2, DDT, DDX39A, DDX5, DDX54, DESI2, DEXI, DGCR8, DHRS3, DIDO1, DLX4, DNAJA2, DNAJC2, DPP7, DSTYK, DUSP1, ECT2, EDNRA, EEF1A1, EEF1D, EFNA1, EIF1AX, EIF1B, EIF2S1, EIF2S2, EIF2S3, EIF3B, EIF3C, EIF3E, EIF4B, EIF4EBP2, EIF4G2, EIF5A, EIF6, ELAC1, ELAVL1, ELF1, ELOC, EMC2, ENO1, EPDR1, EPHX1, ERP44, ESRP1, ESYT3, ETF1, F13A1, FAM107B, FAM50A, FBL, FBP1, FBXO44, FBXO9, FCHO2, FHL2, FKBP5, FKBP7, FLAD1, FLNC, FMR1, FN1, FOXK2, FUBP1, FUNDC1, FUS, FZD10, FZD2, G3BP1, GAPDHS, GAS6, GATA2, GATD1, GDPD1, GGH, GJA1, GJB3, GLRX, GLUL, GNGT1, GNL3, GOLGA5, GOLIM4, GOSR1, GPD1, GPI, GPKOW, GPN3, GRHL1, GRSF1, GSN, GSTP1, GTF2F1, H1-10, HAT1, HDAC4, HDLBP, HECTD1, HEXA, HIBADH, HK2, HMG20B, HMGB3, HMGN3, HNRNPA0, HNRNPM, HNRNPUL1, HOXC13, HPCA, HS6ST2, HSD11B1L, HSD3B7, HSP90AB1, HSP90B1, HSPA9, HSPD1, IDH3A, IFRD1, IFRD2, IGFBP2, INAVA, INSIG1, IP6K2, IRAK4, IRX1, ISLR2, ITGA6, ITGB5, ITGBL1, IVNS1ABP, JADE3, JAG1, JAGN1, KARS1, KCTD12, KDELR2, KDM5B, KIAA1143, KLF11, KPNA3, KPTN, KRAS, KRT15, KRT18, KRT5, LARS1, LAYN, LETM1, LETM2, LIMK2, LIN37, LMO7, LPAR1, LPP, LRPAP1, LRRC8A, LUC7L, MAFF, MAGT1, MAOA, MAP1LC3A, MAP1LC3B, MAP2K2, MAP2K6, MAPK12, MAPK14, MAPK4, MAPKAPK2, MARCHF7, MARK3, MATN4, MAX, MBOAT7, MBTPS1, MBTPS2, MCL1, MDK, METAP2, MGST1, MINDY1, MKNK2, MMGT1, MOB4, MORC2, MORF4L1, MRPS31, MRPS34, MSI2, MSX2, MTG1, MTHFD2, MTMR2, MYBBP1A, MYC, MYD88, MYEF2, MYH11, MYLIP, MYO5A, NACA, NAE1, NAP1L1, NAP1L4, NAPA, NDFIP1, NDRG3, NELFE, NFIA, NFS1, NGF, NIFK, NOC2L, NOL6, NOP56, NOP58, NPL, NPM1, NR3C1, NRARP, NSFL1C, NSUN2, NUCB2, NUDC, NUP37, NXF1, NXN, OAZ2, ODC1, OLA1, OSBPL7, OTUD7B, PA2G4, PABPC1, PABPN1, PACS1, PAH, PAICS, PAQR5, PBX3, PCF11, PCM1, PCNA, PCSK7, PDGFA, PDLIM1, PDLIM2, PEX19, PEX5, PHF2, PLCD1, PLS3, PMP22, PMPCB, PNN, PNRC2, POLR2B, POLR3B, PPAT, PPIE, PPIH, PPP1R13L, PPP1R14A, PPP2CB, PPP4C, PPP4R2, PRICKLE1, PRKAB1, PRKAR1A, PRMT1, PRMT7, PRP4K, PRPF31, PRRX1, PSAP, PSMA6, PSMB3, PSMC6, PSME3, PTCD3, PTEN, PTP4A1, PTPN11, PYCARD, QDPR, RAB11FIP4, RAB5IF, RAB6B, RAD21, RANBP1, RARG, RARS2, RBBP4, RBFOX1, RBM22, RBM39, RBM48, RBMX2, REEP5, RELT, RFTN2, RGN, RHOA, RILPL2, RLBP1, RNASEH1, RNF144A, RNF146, RNF2, RNPC3, ROBO1, RPA2, RPE, RPL3, RPL5, RPL8, RPN1, RPP14, RPS2, RPS6KB1, RRAS, RRP12, RRS1, RSRC2, RSRP1, RTF1, RTN4, SAFB, SAP30L, SCFD1, SCYL3, SDHA, SDR16C5, SEC13, SEC14L1, SEC22B, SEC62, SEC63, SELENON, SEPTIN7, SEPTIN9, SERINC2, SERINC5, SERTAD2, SF3B1, SF3B4, SFPQ, SFRP5, SGCE, SH3GL1, SIAE, SIN3B, SIX3, SLC11A2, SLC12A2, SLC20A1, SLC25A22, SLC25A36, SLC25A44, SLC35B3, SLC38A6, SLC39A7, SLC3A2, SLC40A1, SLC66A3, SLC6A11, SLC7A6OS, SMAD3, SMARCA4, SMC3, SMG1, SMN1, SMU1, SNRNP70, SNW1, SNX1, SNX3, SNX5, SOX4, SPNS2, SPR, SPTLC2, SQOR, SRD5A3, SRP54, SSB, ST14, ST3GAL4, STAT1, STMN1, STRA6, STRIP1, STRN3, SUDS3, SUPT6H, SUSD6, SYF2, SYNCRIP, SYT1, SYT9, TAF1, TAF7, TBX2, TCF12, TCHP, TCIM, TEF, TFAP2B, TFB2M, TFDP1, THBS4, THOC2, THOC6, TIMM10, TIMM17A, TIMM44, TIMM50, TLK1, TM2D1, TMED3, TMED9, TMEM106A, TMEM41A, TMEM45B, TMF1, TMPRSS4, TMUB2, TNFRSF21, TNNI2, TNR, TOB1, TOMM40, TP63, TPH1, TPM4, TPP1, TRMT13, TSC1, TSPAN18, TSPAN7, UBA3, UBE2D1, UBE2I, UBE2Q1, UBR7, UCHL3, UGDH, UPK1A, USP5, VAMP3, VANGL2, VASN, VCP, VDAC2, VIM, VKORC1L1, VPS13A, WDR75, WNT11, WWTR1, XIAP, XRCC6, YBEY, YIPF6, YWHAG, YY1, ZC3H15, ZC4H2, ZDHHC13, ZHX3, ZMPSTE24, ZMYND11, ZSWIM6
Column: pone.0117645.s001.xlsx-human-group_B

Genes (111): ACAT1, ACY1, AHR, ANGPTL7, ATP1B3, ATP5IF1, ATP5PF, ATP5PO, BCO1, BGN, C19orf12, C1QB, C1QC, C1QTNF5, C2orf15, CALM1, CAV1, CAV2, CDC42EP3, CFL2, COL1A2, COX6B1, COX6B2, COX7A2, COX7C, COXFA4, CTDSPL, CTSH, DDIT4, DLX5, DNAJC19, EEPD1, EHD2, ESD, FDX1, FXR1, GHR, GPM6A, GPX1, GSTT1, HADH, HARBI1, HCCS, HDAC9, HNRNPK, HOXC8, HOXD10, IGFBP1, ILK, IRX1, LOXL2, MICOS10, MKLN1, MOS, MPEG1, MRPL18, MRPL30, MRPL32, MRPS14, MRPS24, NCF1, NDUFA2, NDUFA7, NDUFB11, NDUFS4, NDUFS6, NR5A2, NT5DC4, NT5E, OVGP1, P4HA1, PALD1, PALM, PDK2, PLOD1, PMP2, POU5F1, PPIF, PTK2, RASGEF1B, RCSD1, REEP5, RGCC, RND3, RPL15, RPL36, RPL36A, RPL36AL, RPS24, S1PR1, SAMM50, SERPINF1, SLC25A22, SLC25A33, SMC4, SMPX, SPON2, STX11, STX7, SYT11, TBX1, TMOD4, TNNI2, TPPP3, UQCRQ, VAMP5, VDAC3, WAS, WEE2, WSB1, ZNRF1
Column: pone.0117645.s001.xlsx-human-group_F

Paper: PMC4334901
